Paper: PMC11704067
Gene lists read by software from the paper's tables and supplementary files (Rummagene). Names were converted to human gene symbols, whatever the organism studied; row order is not kept.

Column: 41439_2024_305_MOESM1_ESM.pdf-0-ALDH18A1
Genes (12): AP4S1, B4GALNT1, AP4E1, ARL6IP1, AP4B1, ARSI, BSCL2, ATP13A2, ATL1, AP4M1, AMPD2, AP5Z1

Column: 41439_2024_305_MOESM1_ESM.pdf-0-C12orf65
Genes (12): CYP2U1, CAPN1, DDHD1, CPT1C, C19orf12, ENTPD1, CCT5, ERLIN2, CYP7B1, DSTYK, DDHD2, ERLIN1

Column: 41439_2024_305_MOESM1_ESM.pdf-0-FA2H
Genes (12): FARS2, KIF1A, HACE1, KIF5A, KIF1C, GAD1, L1CAM, IBA57, KIDINS220, GBA2, KDM5C, KLC2

Column: 41439_2024_305_MOESM1_ESM.pdf-0-MAG
Genes (12): SLC33A1, NIPA1, REEP2, REEP1, PLP1, PGAP1, RTN2, SNTB1, PNPLA6, NT5C2, SPAST, SLC16A2

Column: 41439_2024_305_MOESM1_ESM.pdf-0-SPG11
Genes (12): ZFYVE26, SPG21, TFG, WDR48, SPG7, UCHL1, ZFYVE27, VPS37A, WASHC5, SPART, USP8, TECPR2
